Gene lists read by software from the paper's tables and supplementary files (Rummagene). Names were converted to human gene symbols, whatever the organism studied; row order is not kept.

Genes (22): KIR3DL1, CD19, B3GAT1, KLRC1, KIR2DL1, CD4, PTPRC, IL7R, CD7, CD27, NCR3, TFRC, KLRB1, NCAM1, CD8A, CCR7, IL3RA, CD2, CD28, CD14, KLRC2, CD38
Column: mmc1.pdf-0-Antigen; mmc2.pdf-7-Antigen

Genes (20): TIGIT, KIR2DS4, KIR3DL1, KLRC2, CD4, LILRB1, TNFRSF9, CD96, KLRC1, LAMP1, CD226, KIR2DL3, KLRK1, CD38, KIR2DL1, NCAM1, B3GAT1, CD8A, PTPRC, CD2
Column: mmc1.pdf-1-Antigen; mmc2.pdf-8-Antigen

Paper: PMC11284499
